Paper: PMC12565951
Source: Rummagene, which extracts columns of genes from supplementary tables. Genes are given as human symbols even where the study used another organism, and not in the table's order.

Column: medicina-61-01835.nxml-Table_1-Gene_Names
Genes (8): TLR1, TLR2, TLR3, TLR4, TLR6, TLR7, TLR8, TLR9
